Gene lists read by software from the paper's tables and supplementary files (Rummagene). Names were converted to human gene symbols, whatever the organism studied; row order is not kept.

Genes (14): ABL1 AKT1 AURKB AXL BRAF BRSK2 CDK18 CHEK1 CHEK2 CLK1 MAPKAPK2 MET TYRO3 ZAP70
Column: IENZ_40_2563601.nxml-Table_6-Target

Genes (19): CHUK DAPK1 DCLK2 DYRK1B EGFR EPHB4 FGFR1 HIPK1 IGF1R ITK JAK3 KDR LCK MAP2K1 MAP4K1 MAP4K4 MAPK8 NEK1 NEK2
Column: IENZ_40_2563601.nxml-Table_6-Target_1

Genes (11): NTRK2 PAK2 PIM1 PKD2 ROCK1 RPS6KA1 SGK1 SRC SYK TEK TSSK1B
Column: IENZ_40_2563601.nxml-Table_6-Target_2

Paper: PMC12486458
